Source: Rummagene, which extracts columns of genes from supplementary tables. Genes are given as human symbols even where the study used another organism, and not in the table's order.

Genes (12): BBS9, C12orf57, C2, C3, C4A, C5, C6, C7, C9, PLAC8, SUPT20H, TBL1XR1
Column: 12906_2025_Article_5192.nxml-Table_1-ACN

Paper: PMC12801877
